Paper: PMC9092402 (part 2 of 6)
Source: Rummagene, which extracts columns of genes from supplementary tables. Genes are given as human symbols even where the study used another organism, and not in the table's order.

Column: advancesADV2021006410-suppl2.xlsx-Table_S9-Unnamed_13
Caption: Click here for additional data file
Genes (319): AAK1, ABTB2, ACD, ACE, ADIPOQ, ADNP, AGK, AHSP, ALG8, AMBP, ANPEP, AOX1, APCS, APOA1, APOF, ARHGEF1, ARHGEF15, ARPP21, B3GNT3, BAIAP3, BRDT, BTN2A1, BUD31, C3AR1, CABIN1, CACNA1A, CACNB4, CACNG1, CANX, CAPNS1, CASP10, CASQ1, CBY1, CCL13, CCL22, CCN2, CCR4, CCR5, CCT6A, CD101, CD209, CD34, CD3E, CD3G, CD6, CD63, CD79A, CD79B, CD80, CDC14A, CDK1, CDK2, CDK9, CEACAM4, CENPA, CFP, CHAD, CHMP2A, CHRNG, CILP, CLCN7, CLDN5, CLEC5A, CLIC1, CLSTN2, CMKLR1, CNMD, CNN1, CNR2, COL14A1, COL1A2, COL5A1, COL5A3, COPA, COX15, COX7B, COXFA4, CPA3, CRYBB1, CSF3R, CSNK1G3, CTBP1, CTLA4, CTSG, CUL7, CXCR2, CXCR3, CYBA, CYBB, CYP19A1, CYP27A1, DAB1, DAPK2, DCTD, DEFA4, DEPDC5, DHX8, DLAT, DLEC1, DNAH6, DNTT, DPYS, DSP, DSTN, DVL1, DYNC1H1, DYNC1LI2, DYNLL1, EFNB3, EIF1B, EIF2B2, ELAVL3, EREG, ERN1, EXD2, EZH1, FBXO40, FCER1G, FCER2, FEN1, FLT3, FLT4, FMO1, FMO3, FOXP3, FST, GABPA, GALNT8, GATA1, GGCX, GIMAP4, GIMAP6, GJB3, GNA15, GNB3, GNG5, GPR171, GPR4, GPSM3, GRIA3, GRSF1, GUCA1A, GYS2, GZMA, GZMK, H1-1, H3C1, H3C3, HAND2, HDAC6, HEXA, HEXB, HIC1, HINT1, HMGB2, HOXA3, HOXB2, HOXD11, HPD, HRH4, ICOS, IDUA, IFNG, IFRD2, IGLL1, IL18RAP, IL5RA, IMPACT, INPP4A, ITK, JAG2, JAK3, KANK3, KARS1, KCNA5, KCNAB2, KCNE4, KCNK10, KCNK13, KDR, KIF11, KLRD1, KLRG1, KRT6B, L1TD1, LAD1, LOXL1, LPAR4, LRRC36, LSP1, LTC4S, LTK, LY86, LY9, LYL1, LYVE1, MAPKAPK2, MDH2, MGAT2, MGAT5, MGMT, MMP19, MMP25, MMP3, MMP8, MNT, MORF4L2, MRPL15, MS4A1, MS4A4A, MS4A6A, MTRF1, MYCT1, MYH1, MYO9A, NCKAP1L, NDUFB1, NFATC4, NFE2L2, NKG7, NKX3-1, NMUR1, NOL9, NOTCH4, NPAS1, NSMAF, NT5C, NUP205, P2RY13, PADI2, PAICS, PCNT, PDCD1, PFN2, PHF20L1, PI3, PKD2L1, PKP1, PKP3, PLCG1, PLCL1, PLS3, PNOC, PNPLA2, POU2F1, PRG2, PRKG1, PSD, PSMB3, PSMB5, PTEN, PTGDR, PTPN4, QRSL1, RAB3GAP1, RANBP9, RAPSN, REM1, RGS1, RGS11, RHAG, RHCE, RNASE2, RNGTT, ROBO4, RUNX2, RUVBL1, S100B, SCARF1, SERPINB10, SFN, SH2D1A, SH2D3A, SIGLEC1, SIGLEC6, SIGLEC8, SIT1, SLAMF8, SLPI, SMC6, SNED1, SP140, SPIB, SPN, SPTAN1, SRP54, SSTR3, TBC1D16, TCTN3, TFEC, TIE1, TMED9, TMEM39B, TNFRSF13B, TNFSF11, TP73, TPP2, TRAF3, TRAT1, TREM1, TSLIG3A, TSPO, TUB, TUBB1, UBE2B, UBE2G1, UNG, VCAN, VENTX, VPREB3, VSIG4, VTI1B, WNT16, XCL1, ZCCHC8, ZNF236, ZNF611, ZNF701, ZNF771

Column: advancesADV2021006410-suppl2.xlsx-Table_S9-Unnamed_14
Caption: Click here for additional data file
Genes (293): ADAM18, ADAMTS12, ADIPOQ, AIMP2, ANKRD1, ANKRD55, ANPEP, AOX1, AP1M2, AP2M1, APCS, APOA1, APOA2, ARHGAP15, ARHGEF15, ARL6IP4, ASH2L, BAG3, BEST1, BMS1, BRD2, C19orf53, C8A, CACNB2, CALB1, CAPN2, CASP5, CASQ1, CAST, CAV1, CCDC81, CCDC88A, CCL17, CCL23, CCR3, CCR6, CCR9, CD160, CD164, CD22, CD28, CD3G, CD63, CD79B, CD81, CD8A, CD9, CDC14A, CDC20, CDH15, CDSN, CELSR3, CETN2, CETP, CHMP7, CILP, CLEC1A, CLEC1B, CLEC5A, CLIC1, CLTC, CMA1, CNKSR1, CNR1, COL1A1, COL3A1, COL5A2, COL5A3, COPA, COPB1, CPA2, CPAP, CTLA4, CTNNA3, CTSG, CXCL13, CYBB, CYP19A1, DAB1, DAB2, DAD1, DAZL, DBI, DCN, DEPDC5, DGKB, DIAPH1, DIO2, DLEC1, DLG4, DNAJB1, DNAJB14, DPEP2, DPT, DUT, E4F1, ECHS1, EGR4, EIF4E, ELN, EPHA3, ERG, ERN1, EXOC1, F3, FCER1G, FCER2, FCN1, FDX1, FIBP, FLRT3, FNDC3A, GAST, GATA1, GGA2, GIPR, GJA4, GJB5, GK2, GNG3, GNLY, GOLGA4, GP1BA, GPR137, GPR15, GPR171, GPR3, GPR52, GYPA, GZMB, GZMK, H2AZ1, HARS1, HBB, HCRTR2, HES2, HEXA, HIF1A, HK3, HOXB3, HPD, HPGDS, HRH4, HSPB6, ICOS, IGBP1, IL1A, INSL3, IPO5, ISLR, ITGA2B, ITGA8, KANK3, KCNJ1, KCNJ13, KCNJ14, KCNK13, KDR, KIF22, KIF26B, KRT1, KRT19, KRT5, LAD1, LAG3, LAIR2, LAMA3, LAPTM4A, LAPTM4B, LPAR4, LRP4, LTF, LY6H, LYST, MAK, MAN2C1, MAPK14, MBD4, MCM3, MEP1B, MIF, MLH3, MMP25, MMRN1, MMRN2, MRPL28, MS4A6A, MSH3, MSR1, MTRF1, MYH2, NDUFA8, NDUFB7, NDUFS2, NDUFS5, NFE2L2, NKG7, NOP53, NOTCH4, NPAT, OMD, P2RY14, PAX2, PGM1, PI3, PIR, PLCG1, PLCL1, PNOC, PNPLA2, POLR1G, POLR2A, POP5, PREB, PRF1, PRG2, PRKCB, PRTN3, PSMD10, PTCRA, PTGDR, PTGIR, PURA, QPCT, QRSL1, RABGEF1, RALA, RAPGEF1, RARA, RASA2, RBL2, RFC4, RHD, RHOF, RNASE3, RUNX1, RUVBL1, SARDH, SCAMP3, SCRG1, SERPINB5, SFN, SGCA, SGCD, SH2D1A, SH3BP1, SIGLEC9, SLC19A1, SLC1A2, SLC1A7, SLC25A32, SLC31A1, SNED1, SNX2, SORCS3, SOX15, SPTAN1, SSR4, ST14, TBX4, TCF21, TCL1A, TKTL1, TLX2, TPM3, TPP1, TPR, TRADD, TRAF1, TRAT1, TREM1, TREM2, TRIM3, TRMT112, TRPM6, TSHR, TTN, TULP4, UBAP2, UBE2I, USP6, VPREB3, VPS54, VWF, WASHC3, WNT16, XCL1, ZBTB32, ZFTA, ZNF16, ZNF197, ZNF264, ZNF471

Column: advancesADV2021006410-suppl2.xlsx-Table_S9-Unnamed_15
Caption: Click here for additional data file
Genes (294): ABCB1, ABI1, ADAMDEC1, ADAMTS12, AFF2, AHSP, ALDH1A2, AOX1, APCS, APOA1, APOA2, APOB, ARL8B, BAHCC1, BTNL8, C9, CACNB4, CAMK2B, CBLC, CCL1, CCL22, CCL23, CCNC, CCNG1, CCR3, CCR5, CD160, CD4, CD80, CD8A, CD8B, CD96, CDC27, CDH15, CDK7, CDK9, CDKN3, CEPT1, CGRRF1, CHAF1B, CHD1L, CHIT1, CHRM2, CHRND, CLC, CLCN1, CLCN5, CLCN7, CLEC1A, CLTA, CLTC, CNKSR1, CNR2, COG2, COL10A1, COL19A1, COL1A2, COL5A1, COL5A3, COL6A1, COPA, COPB1, COPS8, CORO7, COX4I1, COX5B, COX6A2, CPA3, CPB1, CRTAM, CSF1, CSF2RB, CSF3R, CTSW, CUBN, CUX2, CXCL13, DBI, DCT, DDX3X, DEFB1, DEPDC5, DIAPH1, DLEC1, DNASE2B, DPEP2, DPT, DPYSL3, DSP, DUT, DVL1, ECHS1, ECT2, EIF2S2, ELANE, ELAVL3, ELL, EMD, ENO1, EPX, ERLIN1, F13A1, FAM124B, FANCA, FAT2, FBXL5, FCAR, FCER1G, FCRL2, FDPS, FGR, FKBP15, FLT1, FOLR2, FOXG1, GCM1, GDF5, GIPR, GMFB, GNG3, GOLGA3, GOLGA4, GOSR2, GP1BA, GP5, GPN3, GPR183, GPR52, GRM6, GTF2H5, GYPB, GZMK, H2AZ1, H3-3B, HBB, HBD, HCK, HDC, HEXB, HIC1, HLA-DQA1, HMOX2, HOXC10, HS3ST3B1, HSP90B1, HSPB7, HTR2B, HTRA2, HYAL2, IARS1, IGLL1, IKZF4, IL12B, IL1A, IL1B, IL2RB, ISLR, ITK, KANK3, KCNJ1, KIAA1614, KIF22, KIF3B, KIRREL1, KLF1, KLF15, KLHL9, KNG1, KRT6B, LAG3, LAIR1, LAMB3, LAMP1, LAPTM4B, LAX1, LECT2, LGALS1, LIMD2, LPO, LTBR, MAP3K9, MAPK12, MBD4, MED7, MGAT2, MKI67, MMP17, MMP3, MMP8, MNT, MORF4L2, MPZL2, MS4A2, MS4A6A, MSL3, MYH7, MYL4, MYL6, MYO16, NAP1L4, NCR1, NDUFB4, NDUFS5, NFKB1, NFYA, NKRF, NKTR, NNAT, NOVA2, NR2C1, PCDHGA11, PDCD1, PHF20, PIWIL2, PKP1, PLCL1, PNMA8A, PNPLA2, POLE, POU3F3, POU6F1, PPP2CA, PREB, PRELP, PRKAG1, PRKG2, PRL, PRTN3, PRX, PSMD2, PSMG1, PTGDR, PTPN4, QRSL1, RALA, RAPGEF6, RBL2, RGS13, RING1, RNASE2, ROBO4, RPA3, RPL8, S100A12, SARDH, SEC24A, SFN, SGCD, SGCG, SIGLEC6, SIRPG, SLAMF8, SLC19A1, SLC45A2, SLC4A1, SNUPN, SNX2, SOX15, SP140, STAP1, STUB1, SULT2B1, SUPV3L1, TACSTD2, TGFA, THADA, TMED1, TMEM40, TNFRSF13B, TNFRSF14, TNFRSF4, TNFSF11, TNNI1, TNXB, TP53AIP1, TRAT1, TREM1, TRIM48, TRMT61A, TRPM1, UBASH3A, UBE2B, UBE2N, UTP20, VWF, XCL1, XPNPEP3, ZAP70, ZBTB22, ZBTB32, ZKSCAN3, ZNF629, ZNF710, ZNHIT3

Column: advancesADV2021006410-suppl2.xlsx-Table_S9-Unnamed_16
Caption: Click here for additional data file
Genes (275): AAK1, ACTR1A, ADAMTS12, AHSP, AP2S1, AP3B1, APCS, APOA1, APOA2, APOBEC3C, APOC3, ARHGAP15, ARHGAP33, ASAP3, B3GNT3, BANP, BEST1, CALB1, CCDC81, CCL24, CCL25, CCL7, CCL8, CCR1, CCR2, CCR5, CCR6, CD19, CD33, CD37, CD86, CD8B, CDH18, CDH19, CDK4, CENPE, CETN3, CETP, CGRRF1, CHMP7, CHRND, CHRNG, CLCN7, CLEC10A, CLEC5A, CLIC1, CLSTN2, CMKLR1, CNKSR1, CNTFR, COL3A1, COL6A1, COL6A2, COMP, COPA, COPB1, COPZ1, COX7B, COX8A, CPA1, CR1, CRTAM, CRYBB1, CSF1R, CSN1S1, CSNK2A2, CTBP2, CTNNA1, CTSG, CUEDC2, CX3CR1, DAXX, DCTN6, DIPK2B, DLG2, DLK2, DNAJB1, DR1, DVL1, ECHDC1, ECHS1, EDA2R, EDNRB, EIF4E2, EIF6, ELF3, ELN, EMCN, EPHA3, ERF, ERN1, ETF1, EWSR1, EXD2, FARP2, FBLN2, FBXO7, FCER2, FCN1, FCRL2, FDX1, FGF7, FGFR3, FLT4, FPR3, FXYD7, G0S2, GAD2, GATA1, GDI2, GNAS, GOLGB1, GOT2, GPD1, GPR15, GPR18, GPR3, GRB7, GYPE, GZMM, H4C6, HAMP, HBD, HDC, HINT1, HK3, HMGB2, HMGN4, HMOX2, HNRNPA1, HNRNPU, HOXD1, HPGDS, HS3ST2, HSPA4, HYAL2, ICOS, IFNAR1, IFT38, IL18RAP, IL1B, IL2RA, IL5RA, IMPDH2, INHBC, INPP4A, IPO5, IRF4, ITGB4, ITIH3, JAK3, KIF3B, KLF1, KLRG1, KRT14, KRT75, KRTAP1-1, KSR1, LDB1, LEP, LILRB4, LLGL2, LSM1, LSM2, M6PR, MACROH2A1, MAP2K5, MAP3K7, MAPK12, MASP1, MCF2L2, MDC1, MEN1, MLH1, MLLT1, MMP17, MMP19, MMP25, MMRN2, MORF4L2, MPHOSPH6, MPO, MRPL24, MTMR3, MTRF1, MUC6, MYBL2, MYH8, MYOZ1, NBR1, NEK2, NFATC4, NFRKB, NKAPD1, NKG7, NPAT, OMG, P4HB, PARP11, PDE3A, PHF20L1, PI3, PIK3C2A, PLCL1, PNP, PODXL, POU3F3, PPP2CA, PPP2R5C, PRF1, PRMT2, PSD, PTEN, PTGDR, PTN, RAB25, RAD9A, RARA, RBL2, REM1, RETN, RNASE2, RNASE3, RNF216, RNF34, RPL37A, RPL38, RUVBL1, S1PR2, SCEL, SEC24A, SH2D1A, SIM1, SLC11A1, SLC17A4, SLC1A7, SMAD5, SNPH, SNRPD1, SOX15, SOX18, SPAG16, SPAG8, SSNA1, STAG3, STAT2, SULT2B1, SUPV3L1, TBC1D16, TBCC, TBX21, TEK, TMEM147, TMEM39A, TNFRSF13B, TNNT2, TNPO3, TPP1, TPP2, TRAF3, TREM1, TRPM6, TRRAP, TSC1, TSPAN13, TUBA1B, TXN, UBE2G1, UBE2L3, USO1, VPREB3, WRAP53, XPNPEP2, ZFC3H1, ZMYND11

Column: advancesADV2021006410-suppl2.xlsx-Table_S9-Unnamed_17
Caption: Click here for additional data file
Genes (268): ABCC2, ACE, ADM2, AHSP, ALDH1A2, APOA1, APOA2, APOC1, APOC3, APOE, ARHGEF15, ATG2B, BAIAP3, BCKDK, BTNL8, CAMK2B, CCDC121, CCL13, CCL22, CCR4, CCR5, CD180, CD72, CD79A, CDC50B, CDK7, CEACAM4, CEACAM7, CENPF, CHGB, CHRNG, CIAPIN1, CKM, CLEC10A, CLTA, CMKLR1, CNGA3, CNR2, COL14A1, COL5A1, COL6A2, COL6A3, COPA, COPB1, COX8A, CRH, CRISPLD2, CRYBB3, CSNK1G2, CSNK1G3, CSTF1, CTNNA1, CX3CR1, CYBB, DAXX, DHX16, DIAPH1, DNAJB1, DNASE1, DNASE2B, DOK5, DPP6, DR1, DYNC1LI2, EBF2, EIF2B2, EIF3E, EIF3G, ELL, ELN, ERAL1, ERBB3, ERN1, ETF1, ETV3, FBXL8, FBXW4, FDX1, FGF7, FGFBP1, FGG, FMO2, FOLR2, FOXG1, FOXI1, FPR2, FRMPD4, FTL, GALNT8, GAP43, GH1, GJA4, GJB3, GNB3, GP5, GPI, GPR17, GPR18, GPR183, GRAP2, H2BC14, H4C6, HADHA, HBB, HDC, HERC3, HEXB, HIVEP3, HLA-DOA, HMGB2, HNRNPA1, HNRNPA2B1, HOXD11, HTR1B, ICOS, IDUA, IFNAR1, IFNG, IGLL1, IL3RA, IL5RA, IPO5, IRF6, ITGAX, ITGB4, ITIH4, JMJD6, KCNC3, KCNJ5, KHDRBS2, KIF22, KIF2A, KLF15, KLRG1, KRT5, LAD1, LAPTM4A, LAPTM4B, LGALS1, LSR, LTF, LY6D, MATN1, MBD4, MBTPS1, MGAT2, MGAT5, MGST3, MKRN2, MMP11, MMP28, MMRN2, MRTFA, MS4A2, MSR1, MUSK, MYBPC2, MYCT1, MYL1, MYO1F, NCKAP1, NCR1, NEK1, NFE2L2, NHEJ1, NMUR1, NPAT, NPHP4, NUCLEOLIN, NUMA1, PARN, PCNA, PCNT, PDE6D, PF4V1, PGLYRP1, PHF7, PKP1, PLS3, PNPLA2, PODNL1, POLR2E, POP5, PPIB, PPM1F, PPP2CA, PPP2R2A, PPWD1, PRB4, PRRC1, PSG11, PTGDR, PTGES, PTGIR, PTN, PURA, PWP1, QPCT, RAB3B, RALA, RASA2, RASL12, RETN, RHOD, RIPK4, RNASE3, RNF113A, ROBO4, RPL38, RPLP2, RPS6KC1, RRP8, S100A14, S100B, SACM1L, SAMSN1, SBF1, SCN5A, SCRG1, SDF2, SEC23IP, SLC16A1, SLC19A1, SLC29A1, SLC31A1, SLC5A2, SLITRK3, SMAD5, SMC6, SMCP, SNTB2, SOCS3, SON, SORCS3, SPATS2, SPEG, SPINT2, SPTAN1, STAR, SULT2B1, SVEP1, TACSTD2, TIE1, TKTL1, TMEM222, TNFRSF13B, TNXB, TPP1, TRAT1, TRIM27, TRIM28, TRPM6, TSPAN32, TSPYL1, TSSK1B, TTN, TUG1, UBE2G1, UPK3A, UTP6, VAPA, VPREB1, VPREB3, WDR18, XCL1, YIF1A, ZAP70, ZBTB32

Column: advancesADV2021006410-suppl2.xlsx-Table_S9-Unnamed_18
Caption: Click here for additional data file
Genes (256): ADAT1, AFF2, AFTPH, AIMP1, AP1M2, APOA2, APOC1, APOC3, APOE, APOH, APPBP2, ARG1, ASAP2, ATF6B, C6orf120, CA14, CCL17, CCL4, CCR2, CD209, CD244, CD79A, CD79B, CD96, CDH18, CETN2, CHN1, CKM, CLDN5, CLEC10A, CLEC1A, CMKLR1, COL14A1, COL19A1, COL5A2, COL6A3, COL8A2, COPB1, COPS6, COX6A2, COX7C, CPA3, CPAP, CPB1, CRTAM, CRYBB1, CRYGC, CSE1L, CSF1, CSHL1, CSNK2A2, CTBP1, CTLA4, CTSK, CUEDC2, CUX2, CX3CR1, CXCR3, CXCR6, CYBB, CYC1, DAD1, DAXX, DCTD, DEPDC5, DHX8, DPP8, DR1, DSP, ECT2, EEF2, EIF3E, ELK4, EPHB2, EPX, ERAL1, ERF, ESR2, EWSR1, FABP6, FAM124B, FAM76A, FBXW11, FBXW4, FCRL2, FDPS, FDX1, FGFBP1, FIBP, FKTN, FLNC, FLT3, FPR3, FSHB, FTL, FXYD7, GABRQ, GAD2, GATA1, GEM, GGNBP2, GIMAP6, GJB4, GJB5, GNG3, GNLY, GOLGA3, GP1BA, GP5, GPR15, GPR25, GRB2, HCFC1, HCK, HES2, HEXA, HLA-DOA, HMBS, HNRNPA1, HNRNPH3, HPGDS, HRH4, HS3ST3B1, ICOS, IFT38, IGLL1, IL10, IL2RB, IL3RA, IL5, IL9, ILK, ITGA8, ITGA9, ITGB7, ITK, JUP, KANK3, KCNA5, KCNJ1, KCNK7, KCNN1, KDELR2, KLHL9, KLRD1, KLRG1, KRT5, KRT6A, KRT75, KSR1, LAIR1, LDHB, LGALS1, LPAR4, MANF, MAP3K9, MAPK12, MAPK14, MBNL1, MIOS, MNT, MPO, MS4A6A, MSL3, MST1R, MTMR3, MYBPC2, MYL11, MYL4, MYO9B, MYOZ1, NBR1, NCF4, NCK1, NDUFB1, NFATC4, NFE2L2, NGDN, NUDCD3, OMD, PARP2, PAX5, PCDH1, PFN2, PGF, PGLYRP1, PHF1, PI4KB, PKLR, PLCL1, PLXDC1, PNOC, PODNL1, POLA1, POLR2G, PPP2R5D, PRDM2, PRKG2, PSG11, PSMC5, PSMD10, PTK6, PTX3, QRSL1, RAB25, RAPGEF6, RBL2, RER1, RIOK3, RNASE2, RNH1, RPS6, S100B, S1PR2, SALL1, SDC2, SH2D3A, SIRPG, SIT1, SKI, SLC19A1, SLC1A2, SLC31A1, SLC45A2, SLC6A12, SNPH, SNUPN, SON, SP140, SSR4, SSTR3, STAB1, STAG3, STUB1, SUPT6H, SUPV3L1, TBX5, TIE1, TNFSF11, TNFSF18, TPO, TRADD, TRAT1, TRPM3, TRPM6, TSPAN32, TSPO2, TUT1, TXNL1, UBA5, VPREB3, ZBED2, ZBP1, ZCCHC8, ZNRF4, ZZZ3

Column: advancesADV2021006410-suppl2.xlsx-Table_S9-Unnamed_19
Caption: Click here for additional data file
Genes (233): AGK, AGPAT4, AICDA, AKAP3, ANKRD55, AP1M2, APOC1, APOC3, APOE, ARG1, ARL8B, ASGR2, ATP6V1G1, ATP8B4, BAG3, BAHCC1, C19orf53, CCL18, CD164, CD209, CD79B, CEPT1, CHGB, CHRNA4, CIAPIN1, CLDN4, CLDN5, CNN2, CNTFR, COL13A1, COL6A1, COPS2, COX5B, COX7A1, CPA1, CPB1, CRTAM, CSF1R, CSN1S1, CSNK1A1, CTNNA1, CTRB2, CTSG, CX3CR1, CYBA, CYP11A1, CYP19A1, CYP27A1, DAXX, DDOST, DDX10, DES, DHX34, DIAPH1, DIPK2B, DLST, DNAJB1, DPAGT1, DR1, DUSP8, EIF2S2, EIF4G2, EIF5, EMCN, EMILIN1, ERG, F13A1, F2RL2, FAM124B, FBXL8, FCAR, FCRL2, FGF7, FGF9, FGFBP1, FGR, FLT4, FMO1, FN1, FNBP4, FTL, GABPA, GAP43, GDI2, GGA2, GIN1, GLE1, GNA15, GNG3, GOLGA4, GOT2, GP5, GPR15, GRM3, HADHB, HCRTR1, HDC, HERC3, HEXB, HK3, HLA-DOA, HMGB2, HNF1B, HPCA, HPGDS, HTR3A, HYAL2, ICOS, IGLL1, IK, IL10, IL17RC, IL18RAP, INPP5A, IPCEF1, IPO7, ITGA2B, ITGA9, ITGAL, KCNJ5, KCNMB1, KDR, KEAP1, KIF5A, KLRB1, KLRG1, KRT1, KRT6A, KRT6B, KRT6C, LAD1, LAMP1, LEPROTL1, LILRA5, LONP1, LRCH4, LY9, LYVE1, MAB21L2, MASP1, MBD4, MECR, MGAT2, MLANA, MMP17, MPHOSPH6, MPO, MRPS31, MS4A2, MYBPH, MYH1, MYH2, MYOD1, NAALADL1, NFE2L2, NGDN, NGLY1, NKG7, NMUR1, NPR1, NR2C1, NYX, OCRL, OLIG2, OSM, P2RX7, PDGFB, PDZK1IP1, PGK1, PGLYRP1, PHKG1, PI3, PLCB2, PLCG1, PLCL1, POLE2, POU4F2, PPP2CA, PRDM4, PRKN, PRTN3, PSKH1, PTP4A2, PTPN11, PURA, RAB25, RAG2, RALA, RARA, RBP1, REM1, RNGTT, RPL37A, RREB1, RRP1B, RUVBL2, SCRN1, SDAD1, SEC63, SELE, SERPINC1, SF3B5, SLC1A7, SLC6A12, SLC6A7, SNX2, SOCS3, SON, SOX15, SPAG8, STAC, STUB1, SUPV3L1, TBX21, TBX5, TCF3, TGM3, TMED1, TMEM39A, TMEM40, TNFRSF4, TRAF1, TRAT1, TREML2, TSPAN13, TTN, TULP4, WIPI1, WNT2, XCL1, ZBP1, ZBTB40, ZMYND11

Column: advancesADV2021006410-suppl2.xlsx-Table_S9-Unnamed_20
Caption: Click here for additional data file
Genes (237): ABCF2, ABI1, ADAMTS8, AP1M2, APOC3, APOE, APOH, ARHGEF15, ATP8B4, AURKAIP1, BAAT, BAG2, C19orf53, CALCOCO2, CBX6, CCL22, CCL23, CD101, CD160, CD209, CD84, CEACAM1, CETP, CFH, CHRNG, CLDN3, COL5A3, COL6A2, COPA, COX6A2, COX7A1, COX7B, CPN1, CRHR2, CSF1, CSF3R, CSNK2A2, CXCL9, CXCR6, CYBB, CYP2A7, DAB2, DCTN1, DMWD, DNAJB1, DNAJB14, DR1, DRG2, DUSP8, DYNC1H1, E4F1, EBAG9, EIF4G2, ENO1, EPB42, EPO, ERH, ESD, FANCE, FBXL4, FBXW4, FCAR, FCER1G, FCN1, FCRL2, FGB, FGF12, FN3K, FOXP3, FST, FTL, GATA1, GCM1, GDF5, GDI2, GEM, GK2, GLO1, GLRA2, GNLY, GOLGA1, GP9, GPR18, GPR25, GRIA3, GRIK3, HACL2, HADHA, HADHB, HCCS, HES2, HEXA, HLA-DPB1, HMGN4, HOXD3, HPGDS, HRC, HRH2, HSD17B3, ICOS, IDUA, IFI6, IFNA2, IKZF4, IL10RA, IL3RA, IL5, IRF5, ITGA3, ITGA9, KCNJ14, KCNJ5, KEL, KIF3B, KIFC3, KLHL3, KLRB1, KRT1, KRT14, KRT6B, LAG3, LAMA5, LECT2, LILRA5, LRCH4, LY9, LYL1, MAPK12, MCF2, MCHR1, MCOLN1, MGST3, MMRN2, MOGAT2, MPL, MPZL2, MRPL12, MRPS2, MSL3, MTDH, MTIF2, MYBPC2, MYOG, NAA16, NCAPD3, NCK2, NDUFB1, NFE2L2, NPY5R, OBSCN, OGN, P2RX1, PABPC3, PARP11, PDE1B, PFDN5, PGLYRP1, PLCG1, POLR2A, POU3F1, POU6F1, PPL, PPP2CA, PRDM10, PRDM2, PRKCB, PSMD8, PSRC1, PTGIR, PTTG2, PWP1, RAG2, RELA, RETN, RFX2, RHD, RING1, RPL14, RPL8, S100A14, S100B, SACM1L, SCRG1, SDC2, SDCBP, SEMA6B, SERPINB5, SERPINC1, SERPINI2, SETD2, SFN, SGSM2, SIRPG, SLC24A1, SLC9A5, SMAP1, SNF8, SNTB2, SON, SOX18, SPCS1, SPN, STAP1, SULT2B1, SYN2, TBC1D16, TBC1D2, TBCC, TCEAL4, TCF21, TECPR2, TFAP2C, THAP3, TNFSF18, TOMM20, TOP1, TOR1A, TP73, TPP2, TRAF3IP3, TREM2, TSC1, TSLIG3A, TSPYL1, TUG1, UBE2Q1, UCP2, URB1, VCAN, VTI1B, VWF, YME1L1, ZAP70, ZNF154, ZNF263, ZNF264, ZNF471

Column: advancesADV2021006410-suppl2.xlsx-Table_S9-Unnamed_21
Caption: Click here for additional data file
Genes (235): AKAP3, ANAPC13, AP3B1, APOE, APOH, ARHGAP15, ARHGEF1, ARSL, BCHE, BDH1, BHMT, CABIN1, CCL23, CD163, CD96, CDC14A, CHMP7, CHRM2, CLCNKB, CLEC1A, COL6A3, COPB1, COQ6, COX7B, CPSF4, CRIP1, CRMP1, CRYGA, CTBP1, CTBP2, CTNNBL1, CTRL, CXCL3, CYBB, CYC1, DCC, DCN, DCT, DDB1, DDX41, DEPDC5, DES, DIDO1, DNAJB1, DPT, DRG2, DYNC1H1, E4F1, ECT2, EHF, EIF4EBP2, EIF4G1, EPN2, EPRS1, ERG, ETV3, FBXO21, FBXW11, FCER1A, FCER1G, FCRL2, FDX1, FKBP2, FLOT2, FLT4, FMO1, FNTA, FOLR2, FOXC1, FZD9, GABBR1, GCNT2, GLB1, GNA13, GNG3, GOLGA4, GOT2, GPI, GPR3, GRIA3, GRM2, GRM6, GSTM5, H3C1, HACL2, HAS1, HCFC1, HDC, HES2, HEXA, HEXB, HLA-DOA, HNRNPM, HOXB2, HRC, HSP90B1, HSPA4, HSPA6, HYAL2, ICOS, IDE, IFNW1, IFT54, IL12B, IL5, ILF2, IMPDH2, INTS15, ITGA2B, ITGAL, ITGB3, ITK, KALRN, KANK3, KCNK13, KCNN3, KIF22, KLRD1, KLRG1, KRT14, KRT16, KRT75, LAIR1, LAPTM4A, LDHB, LIMK2, LONP1, LPAR4, LRP2BP, LRPPRC, LTA, LTC4S, MAP3K3, MARCO, MATN1, MED31, METAP2, MMP8, MPL, MPO, MRPS27, MSR1, MT2A, MYCT1, NCR1, NDUFB7, NFATC4, OLFML2A, OMG, P2RY14, PAX5, PAX8, PCDHGC3, PDZK1IP1, PEX19, PFN2, PIKFYVE, PKP1, PLCL1, PLXDC1, PODNL1, POU2F1, POU6F1, PREB, PRF1, PRKG2, PRSS8, PSD, PSMD2, PTGER1, PTPN7, PYHIN1, R3HDM1, RAB25, RAB8A, RAG2, RAPSN, RBM5, RFC2, RGS1, RNF41, ROBO4, ROM1, RPN1, RPS14, RRAS2, RRM1, RWDD3, RXRB, S100B, SAMSN1, SETD2, SFPQ, SGCA, SH2D1A, SLAMF8, SLC16A1, SLC19A1, SLC25A44, SLC4A5, SPIB, SSR1, STAR, SUPV3L1, TACSTD2, TBCC, TBX21, TCEAL4, TCTN3, TFAP2C, TFDP1, TIE1, TLR7, TMEM147, TMEM40, TOR1A, TPP2, TRAF3IP3, TRAT1, TRO, TXN2, UBA5, UBE2B, USP16, USP36, USP4, USP7, WFDC1, WWP2, XPOT, YAP1, ZKSCAN3, ZMYM1, ZNF264, ZNF701

Column: advancesADV2021006410-suppl2.xlsx-Table_S9-Unnamed_22
Caption: Click here for additional data file
Genes (223): AAK1, ACTR1A, ADM2, ANKRD55, APH1B, APOH, ARPC1A, ARSL, ASGR1, ATP6AP2, ATP6V0D1, BCL2L11, CCL24, CD226, CD244, CD96, CEACAM1, CFB, CFI, CHRNA2, CIITA, CILP, CLDN5, COL5A3, COL8A2, CORIN, COX8A, CPAP, CRYBA4, CSF2RB, CTLA4, CTNNBL1, CX3CR1, CXCR3, CYBA, CYP19A1, CYP2A7, DAB1, DGKB, DHX34, DIO2, DLX4, DOC2B, DOLK, DSTN, DUSP11, DVL1, DYNC1LI2, ECT2, ELK1, ELK4, EMD, EPCAM, EPRS1, ESS2, EXOSC5, FCER1G, FCN1, FDX1, FEN1, FEZ2, FGFBP1, FGL2, FLT1, FNBP4, FOLR2, FOLR3, FOXC2, FOXD1, FOXP3, FRMPD4, FST, FTO, G0S2, GABRA1, GABRA4, GDF2, GGA2, GIPR, GJB1, GLUD1, GNLY, GPR17, GPR171, GRIA1, GRIK3, GUCY2D, GYG1, H3C1, HADHB, HAND2, HAS1, HAUS3, HCRTR1, HDLBP, HEXA, HEXB, HK3, HNRNPA0, HNRNPL, HTR3A, IK, IL17A, IL1A, IL21R, IL2RA, IL5, INSL3, INSM1, IPCEF1, IRF4, ITGA2B, ITGA9, JAK3, KCNJ5, KCNK10, KCNK7, KCNMB1, KCNN3, KRT1, KRT16, KRT17, KSR1, LAG3, LAMA5, LMTK2, LTK, LYL1, M6PR, MAPK12, MASP1, MBD4, MKRN2, MMADHC, MMP19, MOG, MPO, MRPL12, MRPS31, MS4A6A, MSL3, MYBPC1, MYBPH, MYOF, NACA, NCR1, NDFIP1, NDUFA8, NFKB1, NMUR1, NNAT, NOL9, NOTCH4, NPM1, NQO1, PCDH12, PEX12, PHF20L1, PHKG1, PLA2G4A, PPM1B, PPP2CA, PRKACG, PRKAG1, PRKG1, PRTN3, PTK6, PTPN4, PTPRC, RAB25, RAB5B, RAD9A, RAPGEF1, RAPGEF6, RASIP1, REM1, RFC5, RGS9, RNASE2, RNF34, ROS1, RPE65, RPL38, S100A14, S100A2, S100A6, SDS, SELPLG, SERPING1, SETD1B, SF3A3, SLC35A2, SMC5, SMC6, SNPH, SS18L2, SSTR3, STX8, SUB1, TACO1, TACR3, TACSTD2, TCL1A, TCOF1, TEK, TFCP2, TMEM184B, TMEM40, TNFRSF4, TOP2A, TRADD, TRAF1, TRAP1, TRO, TSHB, TSHR, TUB, TULP4, UBE2D1, XPOT, XRCC2, ZFC3H1, ZNF200

Column: advancesADV2021006410-suppl2.xlsx-Table_S9-Unnamed_23
Caption: Click here for additional data file
Genes (218): AAAS, AAK1, ACD, ADAM12, ADNP, AGK, ALDH1A2, AMZ2, ANKRD55, AP1M2, ARHGEF1, ARHGEF5, ARSL, ASGR1, BAG2, BEST1, BHMT, C1R, CA5B, CCR6, CDK5RAP1, CFAP298, CIITA, CLDN6, COL13A1, CRYBB1, CSTF2T, CTSG, CXCR6, CYBB, CYP17A1, DACH1, DAD1, DCN, DGKG, DHX16, DIPK2B, DNTT, DPF2, DPT, DPYSL3, ECT2, EDNRB, ELN, ELP3, EML3, EPRS1, ERCC4, ERGIC3, ERN1, FANCE, FCER2, FDX1, FGR, FLNC, FLT1, FLT4, FNBP4, FOLR2, FPR2, FPR3, GABRB2, GAD2, GATA1, GGPS1, GJA4, GK, GLE1, GLT8D1, GOLGA1, GOLGA3, GOLGA4, GPR15, GRIA3, GRM2, H2AZ1, H4C6, HADHB, HCFC1, HDAC1, HDLBP, HELZ, HIC1, HK3, HMGCL, HOXD3, HS3ST2, IBSP, ICMT, IFNW1, IFT54, IGFBP2, IL10RA, IL18RAP, IL1B, IL24, IL5RA, INHBC, INPP5B, ITGAL, ITK, KARS1, KCNQ2, KCTD5, KDM6B, KDR, KIF2A, KRT1, KRT17, LAD1, LAIR1, LHX1, LILRB4, LPAR4, LSR, LTA, LY86, LY9, MAB21L2, MAP3K9, MCM4, MCM9, MDH1, MDN1, MED31, MEFV, MSR1, MST1R, MTIF2, MUSK, MYBPC2, MYH11, MYOM1, NAA16, NACA, NCKAP1L, NDUFS8, NPY2R, NTRK1, NUDCD3, NUP98, OBSCN, OLIG2, OSM, P4HB, PCGF3, PEX2, PFN2, PGLYRP1, PJA2, PLD2, PLXDC1, PNP, POP5, PRKG1, PRL, PRMT3, PRSS8, PTGDR, PTGIR, PTPRCAP, PYGM, PYHIN1, RAB25, RAB8A, RAD23B, RASA2, RBL2, RBM34, RRM2, S100A12, S100A14, SCNN1A, SCNN1D, SEC24A, SEMA6B, SERPINB10, SERPINC1, SFPQ, SGCA, SH2D1A, SIPA1L3, SLAMF1, SLC2A2, SLC6A7, SNPH, SOX15, SOX18, SP140, SPCS1, STAB1, STAG3, SYN3, TBC1D5, TBX5, TCOF1, TGOLN2, TIE1, TMEM39B, TNFRSF4, TNFSF11, TOMM7, TOP2B, TOX4, TRIM32, TTN, TUBG1, UAP1L1, VWF, WBP11, WDFY3, WNT1, XRCC2, YAP1, ZAP70, ZBP1, ZFPL1, ZNF471

Column: advancesADV2021006410-suppl2.xlsx-Table_S9-Unnamed_24
Caption: Click here for additional data file
Genes (208): ABCA6, ABTB2, ADAM12, ADAM20, APPBP2, ARHGEF1, ASGR1, BAAT, C19orf53, C4BPA, CBY1, CCNB2, CD101, CD180, CD96, CDC50B, CDK10, CLDN5, CNR2, COPS6, CRABP2, CRTAM, CSHL1, CXCL9, CXCR3, CYP19A1, DAB1, DCTPP1, DDX24, DDX3X, DEFB1, DGKB, DHX8, DLEC1, DNM1, DPF3, DPYS, DUSP2, EEF1D, EIF4G2, ENO1, ERBB3, EVC, EXOSC5, FDX1, FGF7, FLT4, FN1, FNDC3A, FPR2, FPR3, FTL, FXYD7, GABPB1, GABRG2, GALNT3, GK2, GLO1, GMPR, GOLGA4, GPR171, GPR4, GRIK1, GTF3C1, GYG1, GYPA, HCRTR1, HDC, HELZ, HEXA, HIF1A, HINT1, HMGCL, HNRNPM, HPS1, HRC, HS3ST2, HTT, HYAL2, IBSP, ID1, IFNB1, IFT38, IGFBP3, IL17A, ILF2, ITGA2B, ITGA6, ITGAX, ITIH4, JAK3, KCNA5, KCNJ14, KCNN3, KCNQ3, KLHL9, KRT1, LAD1, LAMA3, LAMP1, LCN1, LCP2, LEPROTL1, LGALS1, LMOD1, LPAR3, LRRC36, LSM5, LYVE1, MAP3K3, MED13L, MICB, MIER2, MMP17, MMRN2, MPL, MT2A, MTRF1, MYBPC1, MYBPH, MYL4, MYO7A, NCR1, NFYA, NOL9, NPR1, NUBP1, NUDC, OSBP, P2RX7, PADI4, PDCD1, PDCD6IP, PDZK1IP1, PFN1, PI3, PIGF, PLXNB3, PNN, PODNL1, POU6F1, PRDM4, PRDX1, PRDX4, PRDX6, PREB, PRKG1, PRPH2, PRRG2, PTK6, PTTG2, RAE1, RAPGEF6, REC8, RGS1, RNH1, RNMT, ROBO4, RXRG, S100A14, S100PBP, SDF2, SDS, SERPINC1, SERPING1, SGCG, SIRPG, SLC12A1, SLC5A5, SLC6A12, SMARCA4, SON, SORCS3, SPI1, SPINT1, SPTAN1, SRPRB, STAP1, SULT2B1, TBC1D16, TBX21, TCF20, TCF21, TECPR2, TESK1, TGM3, TMEM11, TMEM50A, TNFRSF13B, TOMM20, TPSAB1, TRAF3IP3, TRIM25, TRIM27, TRMT112, TXNL4A, UBAP2, VSIG4, WASL, XCL1, ZBTB11, ZBTB40, ZNF154, ZNF16, ZNF426, ZNF609, ZNF750, ZNF76

Column: advancesADV2021006410-suppl2.xlsx-Table_S9-Unnamed_25
Caption: Click here for additional data file
Genes (203): ACAP2, ACBD3, ACD, ADAMDEC1, ALG8, ANKRD55, ARHGEF15, ASCC1, ATF6, ATXN10, ATXN7, B3GALT5, BAAT, BAG3, BHMT, BUD31, C1R, C2, C5, CBY1, CD180, CD96, CELA2A, CERT1, CHMP7, CIITA, CLEC10A, CLEC5A, CNKSR1, COL5A3, CORO2A, COX6A2, CUBN, CUEDC2, CYBA, CYP21A2, DDX24, DEFA6, DGKG, DLG2, DNAJB14, DPF3, DPYSL3, DR1, DSP, EIF2B2, ELL, ELN, ELP3, EPN2, ERCC1, ERF, ESR2, F13A1, FAP, FASTKD2, FKBP15, FNBP4, FPR2, FST, FTL, GAD1, GATA6, GDF5, GDI2, GIPR, GJA4, GLG1, GMFB, GNAL, GNAT2, GNLY, GP1BA, GPI, GRM4, GTF3C1, GYG1, GYPB, GZMH, HAND2, HCK, HDAC1, HEXA, HEXB, HIF1A, HLCS, HMGB2, HNRNPH3, HOXD3, HPCA, HSPA4, HTR2B, ICOS, IDUA, IGFBP5, INPP5B, INSM1, INTS5, IPO5, ISLR, ITGA9, ITGAX, ITGB4, ITK, KCNJ5, KCNN3, KIFC3, KLC1, KRT6C, LAMA3, LAMB3, LILRB4, LIMS1, LTC4S, MAB21L2, MAPK13, MGAT5, MINPP1, MMP28, MNDA, MORC2, MPO, MTF1, MTG1, MTHFD2, MYBPC2, MYCT1, MYF6, MYO16, MYO1F, MYOF, NAA16, NDUFB3, NEK2, NME3, NOTCH4, NPM1, NSD2, NUDT9, P2RX1, P2RX7, P2RY10, P2RY14, PAX5, PCIF1, PLAGL2, PLCG1, POLR3E, PPP2CB, PRDM2, PRG2, PRL, PRMT3, PRP4K, PSD, PSMA2, PTGIR, PWP1, RBM39, RPL38, RPN1, RPS6KB1, RPS6KC1, RRH, RYK, S100A6, SERPINC1, SHANK1, SIGLEC8, SLC25A12, SLC6A11, SLN, SNAPC2, SNRPD1, SON, SPN, SRY, ST14, ST8SIA2, SUPT6H, SUPV3L1, TADA2A, TAL1, TBX4, TCF21, TCL1A, TFCP2L1, TGM3, TNXB, TPO, TSLIG3A, TSPAN32, TUT1, USP6, VCAN, VIM, VWF, WWP2, ZBTB39, ZKSCAN3, ZMYND11, ZNF444, ZNF446

Column: advancesADV2021006410-suppl2.xlsx-Table_S9-Unnamed_26
Caption: Click here for additional data file
Genes (201): AFTPH, AKAP4, AKAP6, AKR7A2, ATXN7, BAAT, BHMT, C4BPA, C6, CCL1, CCR2, CCR9, CD96, CIITA, CLEC4E, CLPP, COL14A1, CPA2, CXCR3, CYFIP1, CYP11A1, DAZL, DCN, DCTPP1, DEF8, DEFB1, DLGAP5, DNAJB1, DYNC1I1, DYNLRB1, EDC4, EDN2, EDN3, EFNA2, EIF4E2, ETF1, ETV5, FAM107A, FBLN2, FBXL5, FBXO21, FCAR, FKTN, FPR3, GDF5, GFI1B, GIMAP4, GLB1, GLE1, GLI2, GMIP, GNAO1, GNB1, GNG5, GOLGA4, GPD1, GPN3, GPR171, GPR183, GPR52, GRM6, GRSF1, GUCA1A, GYPE, GZMA, GZMH, HES2, HIBCH, HIPK1, HK3, HLA-DRA, HNRNPA1, HNRNPU, HOXD3, HPS1, HSD17B3, HSP90AB1, HTR2A, HYAL2, IDUA, IFITM2, IGF1, IL24, ILF2, IREB2, ITGB6, KANK3, KCNK7, KCNN3, KDR, KLRG1, KRT1, KSR1, LAMA4, LAMB3, LMTK2, LPO, LY6D, LYL1, MARK3, MAST1, MC4R, MED17, MIF, MLLT3, MMP9, MMRN1, MPL, MS4A5, MUSK, MYBPH, MYH1, MYO1F, MYOZ2, NCAPH, NDUFS6, NFE2L2, NKG7, NMUR1, NOVA2, NTHL1, NUDCD3, NUP98, OAT, OBSCN, PAK2, PAX5, PDCD11, PIP4K2B, PNOC, POP5, POU6F1, PPP2R5D, PRDM11, PRDX1, PRRG2, PRX, PSMA4, PSMA6, PSMD10, PURA, PYHIN1, RAC1, RETREG3, RGS13, RIPOR1, RNF2, RPS21, RPS6KC1, RRS1, RXRB, S100A10, SEC24A, SERP1, SERPINB10, SERPING1, SETD1B, SGCD, SGSM2, SLC12A4, SLC25A32, SMAD2, SNED1, SNX1, SP140, SPINT2, SPTA1, ST8SIA2, STAG2, SUPV3L1, SUV39H1, TBX1, TBX5, THBD, TMEM59, TNFRSF12A, TNFRSF4, TNFSF18, TNNC2, TNPO1, TPP2, TPR, TPT1, TRAT1, TRPC4AP, TSGA10, UBASH3A, USP16, USP36, USP47, USP7, VAPA, VPREB1, VPREB3, VSIG4, XPO1, XPOT, YAF2, YME1L1, ZBED2, ZNF239
